Paper: PMC4046692
Gene lists read by software from the paper's tables and supplementary files (Rummagene). Names were converted to human gene symbols, whatever the organism studied; row order is not kept.

Column: 12864_2013_5474_MOESM2_ESM.docx-1-Hit_gene_name
Caption: We obtained a total 337,630 high quality reads with mean length of **2**  Additional file 2: Table S1: Assembly summary of nine-spined stickleback transcriptomic libraries; Table S2. Genes putatively lost in three-spined sticklebacks. (DOCX 31 KB)
Genes (9): LAMC1, SLC20A2, C7orf57, C5, LAMA1, HYDIN, SDHD, THAP9, ERBB4
